Paper: PMC7788939
Gene lists read by software from the paper's tables and supplementary files (Rummagene). Names were converted to human gene symbols, whatever the organism studied; row order is not kept.

Column: 13023_2020_Article_1630.nxml--CDG
Caption: steatosis, fibrosis, and liver tumors. Most CDG span more than one category (Tables 4, **5**)  Distribution of liver manifestations by CDG as reported in the literaturePMM2ALG6ALG8ALG12ALG13CCDC115DDOSTDHDDSMPIPGM1SLC10A7SLC35A2SLC35C1SLC39A8TMEM165VMA21
Genes (16): ALG12, ALG13, ALG6, ALG8, DDOST, DHDDS, MPI, PGM1, PMM2, SLC10A7, SLC35A2, SLC35C1, SLC39A8, TMEM165, VMA21, VMA22
